Paper: PMC5973263
Gene lists read by software from the paper's tables and supplementary files (Rummagene). Names were converted to human gene symbols, whatever the organism studied; row order is not kept.

Column: kncl-09-01-1421881.nxml--Human_gene_name
Caption: against proteins listed on the panel that were identified by mass spec analysis (see **Table 2**)  List of potential MVI-binding partners in PC12 cells identified by mass spectrometryDOCK7LMTK2TOM1ACTBDAB2XRCC5LRCH3G22P1LRCH1DDX17NCLDDX3YDDX3XHNRNPUWRNPABP familyDDX5HNRNPKHIST1H1DRPA1HNRNPMRPS4XRPS6PABPC1P4HBRPLP0RPL7ARPS3ARPL7RPS2SYNCRIPRPS3TOLLIPDOCK6TRIM41
Genes (34): ACTB, DAB2, DDX17, DDX3X, DDX3Y, DDX5, DOCK6, DOCK7, H1-3, HNRNPK, HNRNPM, HNRNPU, LMTK2, LRCH1, LRCH3, NUCLEOLIN, P4HB, PABPC1, RPA1, RPL7, RPL7A, RPLP0, RPS2, RPS3, RPS3A, RPS4X, RPS6, SYNCRIP, TOLLIP, TOM1, TRIM41, WRN, XRCC5, XRCC6
